Paper: PMC7933108 (part 1 of 3)
Source: Rummagene, which extracts columns of genes from supplementary tables. Genes are given as human symbols even where the study used another organism, and not in the table's order.

Column: NIHMS1656365-supplement-1656365_SuppData11-12.xlsx-11-1G_15min_inducible_H3K27ac-Unnamed_14
Caption: H3K27ac enrichment at each of the post-stimulation time points (Fig. 4 a and e; **Supplementary Data 11**)
Genes (1450): SEC24C, ADGRF1, TRAF4, H2AX, CD46, SRA1, TPT1, DYNC1H1, THAP8, USP9X, ZNF76, SC5D, M6PR, RPS21, FAM131A, TSPYL4, FBRS, R3HDM2, JMY, GOLGA5, PDK3, PGK1, MRPL48, SYT13, CRY2, ZBTB48, GYS1, SPRED2, HIRIP3, RBM23, NSDHL, PPP1R11, ARG2, SBDS, MORF4L2, UBE2S, ZKSCAN5, COQ10A, SF1, EPC2, JUNB, LPP, ATP6V0C, TMEM80, GOT1, PCSK7, PCIF1, PAIP2, NAP1L5, TMEM256, RIPOR2, GTPBP1, CAMLG, NDUFA5, ARHGEF7, PDE4A, HERC1, KCNQ3, RPS27, SELENOK, EXOC8, SLC35G6, TRMT61B, DLGAP5, ZFAND5, PCDHB1, DXO, ARMCX1, UBAP2L, RNF20, TSG101, LCA5, CCNH, MIB2, SNU13, RNF122, ZNF184, BDH1, RNF26, GTF2H1, SF3A1, EEF1A1, RAB6B, CDC25C, ZNF668, CFAP126, PBRM1, ERMARD, TRIM52, RAB1A, KCNK1, FUBP1, ZNF77, IRF2BP1, C14orf119, NR1D2, ENDOV, CYCS, NAF1, CSNK1G2, MORF4L1, ZNF749, MRPS21, NKIRAS1, AIPL1, KAT7, TNKS, DNAJA3, CDC34, GART, APTX, CAPNS1, FOSL2, GATC, DNAH6, FBXW2, CEP78, TINF2, NSMCE3, BSDC1, YTHDC2, SIK1, SMARCC1, ZNF511, ARFIP2, BYSL, MAPDA, DUS3L, SEPTIN10, TTC21A, C6orf62, NUBPL, NAA80, TSPYL2, PTPN1, PPT2, TBCK, GEMIN8, SRRM1, INHBC, DEDD2, SLC7A6, COX14, B3GALNT2, HSD17B12, RPL4, TP53BP1, NMNAT1, ZNF540, ABHD18, PMPCA, MPC1, RAB5IF, PTPRH, LIPT1, NUP160, BRK1, MARK3, CLSPN, GARIN5A, SOCS4, HADH, LCLAT1, CLK2, RRP1B, HIVEP2, RFC4, ENSA, PPM1A, SIK2, KICS2, MAT2B, RTN4RL1, SEC22C, THADA, COX5A, HNRNPU, USP16, EOLA2, ELFN1, HOMER1, ZNF574, ATP6V1A, CTC1, BICDL1, DGCR6, TFCP2, B4GALNT4, TNFAIP1, CBARP, NDUFAF5, SLC10A3, HSPA9, POC1B-GALNT4, TRIL, MKNK2, CCDC47, MRTFA, VASP, RHOQ, CWC25, IQSEC3, CCNL1, GMDS, TNFRSF9, RASGRF1, YTHDC1, GNPDA2, SLC6A17, TRA2B, DCAF5, NUP214, PMF1-BGLAP, LENG8, MARCHF9, MXD1, RBM3, RNMT, CCDC138, NHS, WDR25, EOLA1, TRAPPC2B, GMPR2, C5orf47, MRPL55, ZNF446, SLC8A1, TOB2, TSPAN31, CDC26, GTF2IRD2, ARL5B, MTCL1, CASP9, SRSF1, CLASP2, AP2B1, PPP2R5C, ATF7IP, LMLN, ARMCX4, AKAP6, KMT5C, YIPF3, NARF, FAM149B1, RPS9, LRRC40, EIF2S3, FLII, PIK3C2A, ARIH1, SLC19A2, COX4I1, CTTNBP2NL, ABCB8, NR5A2, NFX1, ANKRD36, CD2BP2, CALM2, HERPUD1, ILF3, NAMPT, IDI1, NOP58, DCTN2, NMNAT2, DDX39B, PSMC3, SMARCAL1, MAPK1IP1L, GNAI3, ZNF3, NAGK, PAM, POLR1F, PLXNA2, TROAP, PEF1, EIF4E3, KDM6B, WDR90, EXOSC7, EHD4, CHERP, ZNF593, CDH18, NASP, USP42, GNAO1, AURKAIP1, LONP1, SQSTM1, HSPA4, USP19, SPAG9, IFT74, CRK, PPP4C, PHF1, DDX24, COQ10B, CHPF, ZC3H3, PDXP, LONRF1, MPND, SMU1, FAM219A, ETV6, AIG1, FBXL18, TSPYL1, SNX17, YPEL4, SYT5, THAP2, S100A13, ZNF460, RDH11, PYCR1, MORN1, PDE7A, TIMM44, KAZN, MRPS14, SYMPK, USP48, LIN7C, KPNA2, DAZAP2, GLYR1, CCT2, MED19, CNNM1, CD82, GCC2, TTC31, ILRUN, RASGRP3, TOB1, BANP, PAK3, RBM22, RPL27A, PRKAG1, PPP2R1B, MNT, PPP6C, POLR3D, RAB24, AP1M1, PER1, USP32, NAT14, ELOVL5, HGSNAT, MED14, ZNF596, GUK1, TMED4, CSTF3, ATP6AP2, ATG16L2, RALGAPB, NUP153, LMBR1L, PRR14, HDLBP, KCNK9, HHLA1, PGAP2, ARFGAP2, POMZP3, STARD3NL, BBS7, PRRC2A, CDK19, IP6K1, STK40, PAF1, CDIP1, IQCC, HNRNPL, MGRN1, FBXO28, KCNA1, RPS6KL1, UBE2N, SRSF6, MRM3, SNX29, TMEM120B, TRIM66, GPANK1, METTL14, OGDH, CACNB2, UBE2Q1, TRIO, LEMD2, SOCS7, R3HDM1, ZBTB49, SLC22A4, SLC4A4, CDK6, CDK20, P2RX6, LDLR, SGIP1, HAGH, BDP1, TMED10, ESYT2, GLYCTK, FNDC3A, RNH1, AARSD1, IFRD1, KHDC4, RESP18, MTCH1, SIDT2, TBC1D23, SPAG4, CACYBP, SLC27A3, RGPD5, CDC5L, RNF114, GZF1, PRCP, PNPLA8, TMEM258, CLCN3, SARS1, LGI2, PTS, ZBTB5, HSD17B7, MYO1C, OPA3, HAT1, CSNK1A1, EGR3, USP14, BTAF1, VPS18, SUPT7L, NT5C2, DDX19A, IL12RB1, PRRC2C, CNOT9, ZC3H12C, NXT1, LSM7, NOLC1, PSKH1, OTUD5, ZSCAN21, IVNS1ABP, NUFIP1, PMVK, RAB35, CWC22, ABCF1, NELFE, SNRPG, SENP2, EIF2AK3, RPL19, ZNF660, PAFAH1B2, ZNF438, MLF2, ZIC3, BLK, SND1, SS18L2, MAPRE2, COQ2, PLCG2, ARMCX2, RGS7BP, ADGRG1, MRPL50, ZNF185, PABIR1, ANKRD11, ZNF141, RAB21, EMSY, HNRNPH2, THBS1, NDUFV3, IFNGR1, TPCN2, XCL1, VPS26C, CCL27, NUDT15, RNF7, APEX1, TIGD5, SLC39A9, MMAB, GNG2, PISD, TAF10, NSUN6, BLTP1, ING3, DNAJB6, UBE2D3, APH1A, SEC31A, ACD, C2CD3, ZNF687, SRRD, HES4, CCDC8, UBFD1, TXNL4A, MAPRE1, ZNF165, UQCR10, LEKR1, SAFB, KRTAP2-4, PHOSPHO2, EPOR, LSM1, CRY1, TYK2, PLEKHB2, RBM25, ATAD3A, USF1, REL, RPS6KB2, TLR4, CTH, RSPRY1, SEC13, SFXN3, GTPBP4, RNF14, ELP3, TCEAL8, TSSC4, RAB11FIP3, SERF2, NECAP1, LDAH, MBD4, ANKRD13C, RAB3A, WDR89, MYNN, DGUOK, FAM174A, BCL2L13, SRPRA, AASDH, MYT1, ZDHHC5, GALNT11, TBC1D25, TSEN34, HSPA13, TBXT, IFT172, TEX44, RADX, BRAF, RRM1, JOSD1, NDUFAF7, VCP, RPL10, PTGES3, PRPF38A, EIF3CL, FEM1A, METTL25B, SERINC1, FADS2, FAM167A, RPRM, SPTY2D1, CMC2, BCHE, NR4A2, OAZ1, PARP6, TMEM234, LYSMD3, DAG1, COPS3, WDR33, HDAC6, EIF4B, PLK3, ZBED8L, NUDT18, VPS37A, ISCA1, ATP5MK, GPR153, IGSF22, CBLL2, ZNF791, ZNF778, DCTN1, MAPK8IP3, IWS1, POLR3E, JARID2, PPP2R3B, RPS19BP1, SIVA1, PRR7, RPP14, EIF1, AFF4, TCEAL4, B3GAT3, PDE4D, SLC35H1, PRR3, CCDC61, GJA10, SDR39U1, RBM18, SIK3, ABHD16A, DESI1, BLOC1S6, QPCTL, TRA2A, TOMM40, TAF13, RAP2B, HNRNPA0, CPNE1, MUL1, WDR27, TOP1, ZNF34, GTF2B, RPS13, RERE, TRMT10C, DHX30, SYT11, KRAS, TSPAN5, CDC37, CELSR3, DHX36, ZNF548, BSN, DCAF11, PIGP, TCF25, PPCS, RANBP2, PARVG, PPIL4, PHF20L1, GAP43, SLC36A4, ALG13, ZNF48, TCERG1, DNAJC4, TCEAL1, PLCL2, DUSP8, PFDN4, FAM234A, SLC71A1, CREM, FBXO42, CTDNEP1, WDR54, GPSM3, PTP4A1, HINT3, RUBCN, SRSF11, UBE2M, UBAP1, TMEM170B, DCLK1, PTPN23, UBE2B, NELFA, DDX5, FZD3, ACO2, FAM8A1, ABL1, RNF138, XRCC1, FAM135A, FAF2, SSU72, PEX5, YY1AP1, AXDND1, DNAJA1, DCTN3, UMODL1, PPP1R15A, FAM174C, RANGAP1, TXNDC11, CLCN6, TM9SF1, LEMD3, CREBZF, H4C1, THAP7, LSM10, BRD2, SPEN, PTPRN, EXD2, BCL6, HDAC5, POLR3B, TMEM179B, APMAP, IST1, EIF4A3, PPP1R15B, NUP133, DENND4B, SMG9, MXI1, MARK1, NFKBID, VMP1, PDE11A, GJA1, NCAPH2, NRAS, UAP1, GABRG1, NCR3LG1, SDHC, NUP62, ATL2, HMGCS1, TEF, WIPF2, SCYL2, SH3KBP1, DGKI, CHAC1, ATP6V0A1, TMEM230, UQCRB, PACRGL, RPLP2, FBXO33, CBY3, TRAPPC9, RRP36, THAP9, PRPF38B, SUGP2, SLC45A1, ADAM23, PRPF8, USP11, FAM89B, VPS11, UCKL1, TRIM28, SAMD4B, APOM, THRAP3, WSB1, CMSS1, PBXIP1, VAMP3, GUF1, GAK, YDJC, ATG101, FAM219B, HSPBP1, CREB3L1, PHACTR3, TRNT1, ZNF524, SAR1A, LDAF1, UBE2W, ADO, EIF2B1, GLTPD2, NDUFS1, UNC13A, TOM1, AHCYL1, CREB1, YJU2B, EIF5A, U2AF1L4, TOMM20, CYSTM1, GOLPH3, PEX6, HNRNPD, ZDBF2, GNB4, SYNGAP1, EGR1, FDXACB1, MGST2, NTMT1, RBM6, WBP11, XRCC2, APBB1, ISCU, NDRG4, CCDC184, RBM4B, ZSWIM7, ZNF23, RBFA, PABPN1, REM2, TMF1, GPR137, FOXJ2, GPR3, CFAP119, NGLY1, ZBTB20, TBC1D15, POM121, ADIPOR1, PDAP1, UBR4, MZF1, ZNF394, TRAK1, C18orf32, APRT, DUSP1, ETF1, DDX27, TM9SF4, TFRC, ERP29, SYCP2, USP36, HSPD1, SLC30A9, RFC2, GPN3, TAX1BP1, SREBF2, NCSTN, SKOR2, SNX1, EIF4A1, CIRBP, PCNX4, BEX3, HNRNPA3, PWP1, ARMCX3, SOS1, GNG4, GMPPB, ADAR, ARPC2, UBXN4, EGR4, FOSB, CNTROB, TCTN3, TMEM205, SF3B4, ZNF543, ZNF436, TPM3, PPP4R3A, RFX1, RAD23A, PBOV1, PITHD1, PITPNA, PITPNM1, OCIAD1, CCNT1, IRGQ, TMEM59L, ODF2, MACO1, SYAP1, BTG2, IBA57, ATAT1, CES2, EPM2AIP1, KCNA4, DUSP3, GGN, EDC3, SPATA2L, CDS1, RCE1, LIG3, NCBP1, NDUFAF3, ZNF891, CCDC28B, LMNB1, GFOD2, SLC35A2, BCAS2, MFN2, GTF2F1, SF3B5, PRDX5, KTI12, SERP1, ADIPOR2, SLC25A3, YPEL5, SLC38A1, PIK3R2, RPS2, RHBDD2, RPS11, SLC35B1, RTL8C, GPR19, FGL1, ANAPC16, ZNF213, UBE2O, TSLIG2, STX4, UBALD1, DUSP12, MYL6, YWHAG, DENND4A, ACAD9, DDX50, ST13, CPNE8, YME1L1, WDR45B, DOP1A, BRINP1, PLCXD1, GABBR2, CADPS, ATP5F1B, LSG1, CLSTN3, ZNF19, NDUFA1, ZNF250, MBD3, MCAT, UBAC2, CRKL, KLC4, ARL13B, SLC22A17, NCALD, MRPS15, BNIP1, G6PC3, UTP18, PSMC4, GAPDH, KCTD2, DCTN4, PARK7, SNIP1, ZNF584, UNC79, VCX3A, METTL3, CRELD1, PTGES3L, PRCC, TAOK2, ZBTB35, SPATA24, SLC30A5, BTRC, CLP1, THOP1, ZNF140, SMCHD1, PLPBP, WDR75, RO60, MLXIP, ATF3, WDR37, BAZ2A, SCAMP3, DUS4L, SENP3, FAM50A, IMPDH2, OSBPL9, CAPZA1, RAPGEF6, LSM2, RBBP4, POMT2, CRYAA, IFT81, NFKB2, FAM222A, SHISA5, NUMA1, RNPS1, GOLGA1, TXN2, ZRANB1, FDPS, MFSD11, ZKSCAN1, BABAM2, YY1, KAT8, FAM227A, SLC25A36, UBE2V1, FZR1, ZNHIT2, DDX19B, SPOCK1, RASSF1, ZSCAN23, SPG7, BSCL2, RNF4, PPIG, CLCC1, RNF41, CHGB, TUBGCP6, MICU3, HIVEP1, PDE8A, NDUFS5, MED30, TP53INP2, SRRM3, NDN, PRDX2, HOOK2, RSRC2, DEPDC1B, CES5A, NIT1, ADAT1, NBEAL1, SGCA, B3GNT2, DDX10, HIC1, ATF4, CTDP1, SIRT2, RLF, IDH3G, IL10RA, HERPUD2, ZSCAN22, BFAR, STRAP, COQ7, SUPT5H, SERINC3, MANF, NBR1, NARS2, CLCN5, USP17L10, PQBP1, MDN1, CYB5D2, ETV3, ANKS1A, WARS2, GOLGA2, SELENOI, NSUN4, KLHL7, CCAR2, EFCAB6, DDX18, P4HB, AGTPBP1, TSR1, CHAF1A, STX5, KLHL24, RAB3GAP2, SLC7A8, ZC3H15, TEX30, ELOVL6, MCFD2, MEF2D, KCNN1, EMD, TZMP1, AKIRIN1, ARF4, PSMB1, ZCCHC17, DNAJC7, FYRD1, DDX56, ZCCHC3, ZNF263, POGZ, DDX20, EMC4, MRPL12, TM2D3, CHRAC1, FREY1, PHF20, HSPH1, DDX51, GTF2E1, ZNF565, MAP3K11, CELF6, AP5S1, ATXN1L, RIC8A, GRIPAP1, FASN, USP5, KXD1, OXSR1, RBM7, TIMM13, ARMC5, SLC50A1, ZDHHC7, SRF, EEF2K, HSF1, MSRA, PIP4P1, ERF, XRN2, BLZF1, CDADC1, NR4A3, MAP3K13, SLC25A44, ERGIC2, QRICH1, MATCAP1, PSME3, COX8A, ANAPC2, ADISSP, ARPP19, LMNA, UTP14A, PCNP, UBAP2, GGA1, GPR137C, SPATA7, TCEAL3, NCBP2, CUTA, NR4A1, ZC3H10, LACC1, DNAJB2, H2BC21, SUSD6, COL1A2, ACADVL, ZNF248, TBC1D32, ELP1, MTURN, ZNF473, POMP, GPS2, RNF44, ABCF3, ZNF669, POP7, MCL1, ARF1, TMEM130, PPP4R2, MED21, EXOSC4, YIPF6, HRK, TACC1, NSMF, CASC3, IER2, AP3D1, RNF225, PABIR3, IFT43, SARAF, RAI1, ATP1B3, MAN1B1, DLD, CSDE1, RSRP1, HSPA5, CIMAP1C, TACR2, CCDC85B, PTPRS, ENTPD6, ARPC5L, WDR18, SREBF1, SLC25A38, SLC10A7, NSD3, SYVN1, GPBP1, SNRPN, SPATC1L, ZPR1, DELE1, TMEM43, SLC37A1, MARCHF4, KAT5, LIAS, RAB11B, EIF4EBP2, ZNF25, AKAP8, CSE1L, XKR6, DNAJB11, UBE2V2, ARMCX6, DCAF16, GALE, PEX11G, PSMD3, ZNF837, NPAS4, ETNK1, C19orf81, RABGEF1, WDR26, PIK3R4, YTHDF3, CXorf38, YOD1, G3BP2, SPATA2, MDH2, FBXO34, UQCRC2, DCTN6, MAST1, GHITM, RAB6D, NEK1, SEC23B, RPS29, HMGCR, COPZ1, CLTC, TUNAR, EWSR1, CA5A, RB1, PCF11, FFAR4, CYP51A1, CALCOCO2, TMEM107, RSL1D1, UQCC4, MEPCE, AKT1S1, RIMOC1, CBX5, MRPL49, RBM14, FAM76B, HMBS, PSMB5, ZNF655, APOC1, ALG2, APBB3, CLPTM1, CHD2, UBA52, CREB3, COX18, CLK1, HM13, KIF1A, PSMD5, DIABLO, SDF2, SEZ6L2, PYCR2, STAT3, STXBP5, RBM4, NKRF, FOS, GTF2IRD1, ST7, CHMP4A, EDEM3, RPS6KA1, SECISBP2, ABHD17A, ZNF75A, ZMYND19, PHC3, DUSP2, NDEL1, ZNF830, NDUFB6, WDR81, COQ5, RPL24, RAB28, HMCES, GABARAPL1, NUP58, AVPI1, SLC25A25, DCUN1D3, RPN1, SUMO1, ACTL7B, SUCO, AGPAT1, ALKBH3, AP1AR, SCLT1, REX1BD, ANKZF1, VAPB, ZBTB21, SUV39H2, SLC2A3, UNCX, BTBD9, RPS23, SPRYD4, OTOGL, TSC22D2, TNFAIP3, TXNL1, ANKRA2, PRKCSH, DCAF8, CAMK2N2, NCAPG2, C2orf69, NUP88, ATP6V0D1, GPR45, NRDC, CKS2, PSMD7, PTDSS2, C9orf72, PABPC1, CCDC32, CSDC2, CPSF7, INSIG1, SYNJ1, CZIB, POLR2M, GDF9, NAPA, NPC1, SV2C, TEX47, FAM131C, ATP5F1D, GNB5, CLBA1, NUDCD1, CCT6A, UBQLN1, SAP30BP, RPL18A, AGAP3, RBMS2, CAMTA2, CDC27, C5orf15, PRMT9, SLC4A3, TTLL11, TCEAL9, PCSK1, ZNF672, CNPY3, FASTK, SLC18A1, TRMO, MAPK8IP1, AP1G1, FAM161A, MAU2, GABARAP, HROB, ZNF331, TUT1, CCDC59, ANKRD17, RRP12, CLDN12

Column: NIHMS1656365-supplement-1656365_SuppData11-12.xlsx-11-1G_15min_inducible_H3K27ac-Unnamed_15
Caption: H3K27ac enrichment at each of the post-stimulation time points (Fig. 4 a and e; **Supplementary Data 11**)
Genes (1447): CIRBP, ACO2, GPANK1, APBB1, EIF3CL, ST13, DUS3L, SH3KBP1, TIGD5, GNG4, SIK1, TTC21A, MTCL1, SELENOK, LSM7, ZSCAN22, PRCC, UBE2Q1, SLC22A17, WDR54, FEM1A, WDR45B, ATP6V0A1, LONP1, ATP6V0C, COQ2, MAPK8IP1, ZDHHC7, GAK, ZNF668, CRY2, HSPA4, RFC2, EIF4EBP2, ABCF3, UQCR10, ADGRG1, CLCN6, HNRNPU, RAB21, RAP2B, CRELD1, ZNF48, SSU72, GGA1, LSM2, USP11, SERINC3, SRRD, SIK3, TOP1, TMEM80, NAT14, NARS2, ZNF837, ADIPOR2, NDUFAF7, EGR4, ALG13, SPTY2D1, HSPA9, YPEL4, SRSF1, TMEM107, AKAP8, PSMD5, PPP4R2, MRPS15, SMG9, USP19, ANKRD11, SYVN1, ZCCHC17, PHOSPHO2, SOCS4, BCHE, NUDT15, THADA, ELP3, GPR45, KCNA1, REM2, RSL1D1, DUSP1, IL12RB1, PEX6, TRIL, MAP3K13, PEX5, YY1AP1, ZNF436, FBXW2, HDAC6, PSMD7, NUP62, BABAM2, TAX1BP1, UNC13A, MAT2B, PTPN1, COX5A, NCBP2, BTRC, PABPN1, TRA2A, PSMC4, FLII, NAP1L5, TOMM20, CTDNEP1, FDPS, NPIPB3, BTBD9, PDE8A, CCT6A, PQBP1, DCAF8, TSLIG2, CADPS, CACYBP, HROB, GFOD2, CBX5, GTPBP1, TYK2, HIVEP2, ZNF213, SNRPN, ENSA, AGTPBP1, ABHD17A, HDAC5, ZNF749, PCIF1, DDX20, NUDT18, GDF9, GYS1, CPSF7, UBE2M, INHBC, AKIRIN1, EWSR1, CAMTA2, GLYR1, USP5, P2RX6, CCDC85B, CDK20, EPOR, MORF4L2, VPS37A, CCNH, TSG101, POMZP3, CELF6, NDUFV3, MPND, SAR1A, CNNM1, HINT3, PBRM1, ZSCAN21, TNFAIP1, WBP11, DAG1, UAP1, QRICH1, NR1D2, CDK6, HMGCS1, ERP29, CCDC8, IRF2BP1, RPP14, GOLGA2, NR5A2, TCF25, PPP2R3B, IFT172, SLC71A1, IBA57, RPS23, EIF4A1, HERC1, EGR1, NUP133, SLC30A5, DDX5, RTN4RL1, KTI12, MKNK2, NUP58, PIGP, POGZ, UBAP2, PHC3, SPATA24, NCSTN, ARFGAP2, ZNF687, RGPD5, SAP30BP, BBS7, COPS3, PPT2, MFSD11, APOC1, PTP4A1, KCTD2, ETNK1, GPR3, COX14, MRPL48, POLR3B, EEF1A1, ANAPC2, SPG7, PABIR3, HSPA5, ZPR1, SPAG4, MAU2, SGCA, PBOV1, LMBR1L, TMED10, ZNHIT2, PEF1, DAZAP2, C2orf69, VCX3A, HES4, PTPN23, BSN, OTUD5, CSTF3, ABCB8, ABHD18, ALKBH3, LGI2, SUPT7L, PGAP2, OPA3, SECISBP2, DENND4A, CPNE8, EMD, C9orf72, CDIP1, GEMIN8, ZNF548, RPS6KB2, RBM23, ATG16L2, SBDS, LMLN, H2AX, SLC18A1, UBA52, SEC23B, PABPC1, KXD1, NELFE, NECAP1, SCYL2, HGSNAT, RPS29, SLC35H1, UBXN4, SEZ6L2, TMEM205, LSG1, WDR33, PTGES3L, RANGAP1, BLOC1S6, RRP12, HHLA1, CCAR2, ADGRF1, SNIP1, PDK3, PSMB5, M6PR, AP1AR, CHGB, RBBP4, CBARP, PRR3, NDUFB6, SELENOI, CDK19, CTC1, NUP214, RPS27, MCL1, PCNP, NUDCD1, UMODL1, UBE2W, DDX51, MIB2, TRAK1, RESP18, HM13, PGK1, GNAI3, ATP1B3, BRINP1, NCBP1, TMED4, COPZ1, DESI1, MED14, PMPCA, CPNE1, CLTC, RNF7, TPT1, SPATC1L, P4HB, UCKL1, UBQLN1, ZNF25, TIMM13, GLTPD2, TSPYL4, ADIPOR1, FREY1, IWS1, LIG3, TNFRSF9, POLR1F, QPCTL, APTX, SNX17, SLC4A4, PRMT9, ANKZF1, MTCH1, CHAF1A, RPL19, EPM2AIP1, UTP14A, ATF4, SDHC, BRD2, PTPRS, CLPTM1, DNAJB6, RHBDD2, IDH3G, SLC37A1, UBAC2, TMEM234, DDX19A, SPAG9, FZD3, RCE1, NOP58, DDX27, EIF4B, RPS19BP1, SF1, SLC36A4, ZNF331, ZNF438, OTOGL, NAPA, METTL3, GABBR2, ADAM23, TUT1, CBY3, EEF2K, JMY, EIF2B1, CALM2, GLYCTK, IQCC, TNKS, ZBTB21, SLC22A4, MXI1, TTC31, DXO, IST1, PDXP, NDEL1, SLC25A36, ZNF446, CHMP4A, GPR137, ARF4, NDUFA5, SRF, UBE2N, KLC4, TPCN2, CTH, APOM, SNRPG, ATAT1, MED19, MDN1, DCTN2, TRNT1, TMEM170B, SMARCC1, TM9SF1, RNH1, RNF44, OAZ1, LEKR1, ANKRD17, BLK, CCNT1, DDX19B, THAP2, CCDC80, PCF11, PFDN4, JARID2, DUSP2, RIC8A, RIPOR2, FOS, BDH1, TOB1, HERPUD2, ZRANB1, NFKB2, TSSC4, CSDC2, CNTROB, ANKS1A, GPN3, UBFD1, RAPGEF6, SNX1, ESYT2, NMNAT1, EIF4A3, GNG2, RBM25, ABCF1, MANF, RPL10, LDAH, SYMPK, PLEKHB2, BCL6, RPS9, CHPF, ZNF263, NIT1, HMBS, PRRC2C, CDC26, GZF1, TBC1D15, CLK2, CDC34, POLR3D, TMEM59L, GCC2, DLD, PPP1R15B, KAT7, UBE2D3, SKOR2, BSCL2, FADS2, GNAO1, SCAMP3, PAK3, MAPRE1, ZSCAN23, HSD17B12, UQCC4, IVNS1ABP, YJU2B, WDR27, FAM174C, BCAS2, FAM219B, ARIH1, CCNL1, CAPZA1, ZKSCAN5, TMEM120B, HNRNPD, SGIP1, MUL1, TMEM43, LENG8, COQ10A, ATP6V0D1, MZF1, MARK1, STAT3, RNF14, DEPDC1B, PER1, MEF2D, SHISA5, GMDS, RPS6KA1, HSPA13, SOCS7, UQCRC2, TCEAL1, NCAPG2, B4GALNT4, ATP5F1D, FOXJ2, POC1B-GALNT4, YIPF6, CDC25C, HAT1, DUSP8, NRDC, GTF2F1, SEC24C, COQ10B, SLC50A1, JOSD1, GPBP1, ZNF669, RBM4, PPP4C, RAB6D, USP16, SIDT2, BEX3, TCEAL8, SUSD6, MARK3, RAB11B, DCTN4, CLCN5, USP36, TM9SF4, GPS2, ZNF778, RFC4, LSM10, LIPT1, CCDC59, BLZF1, MCFD2, TNFAIP3, ACADVL, CYB5D2, ZNF593, CBLL2, ZNF141, HNRNPA0, SREBF2, PIP4P1, KICS2, RBM6, LYSMD3, CLP1, EMC4, ZCCHC3, MORN1, MSRA, HRK, RBMS2, RABGEF1, FAM50A, GPR19, SERF2, CA5A, ZNF660, USP48, ZNF165, NR4A2, SMU1, HSPH1, TXNL1, EFCAB6, CMSS1, LDLR, PLPBP, CREBZF, CAMLG, FAM89B, UBAP1, SRRM1, POLR3E, B3GNT2, RNF122, MGRN1, MLF2, CTTNBP2NL, CLSPN, MDH2, ZBTB35, FFAR4, BFAR, CCDC32, RBM4B, ZNF185, ANKRD13C, FBXL18, ZNF672, SENP3, AP3D1, CD46, CTDP1, RPL4, STX5, WDR37, PHF20L1, BICDL1, CREB3, TACC1, SUV39H2, NUP88, GNB5, SPATA7, PSKH1, PPP1R15A, NDUFS5, DIABLO, LMNB1, WDR81, DLGAP5, RTL8C, WDR18, GALE, DYNC1H1, AGAP3, DHX36, ATF7IP, DCAF11, YTHDC1, SCLT1, IFT81, TSR1, ZFAND5, TOMM40, BRK1, NKIRAS1, SLC25A38, TP53INP2, AIPL1, MACO1, EOLA1, TEX47, ZNF184, GAPDH, NBEAL1, PSMB1, EIF2AK3, PRPF8, SRSF6, VMP1, PRRC2A, ZNF460, ZDBF2, PLXNA2, FASN, BCL2L13, WDR75, HIRIP3, AIG1, NAMPT, MBD4, SLC27A3, UBE2O, PMVK, NAF1, ABL1, HSD17B7, JUNB, COQ7, OSBPL9, KCNK9, FBXO34, RSPRY1, PSMD3, EXD2, RBM3, SYT11, FDXACB1, FBXO33, FAM131A, PSME3, LCLAT1, RAD23A, PRPF38A, EXOSC7, HSF1, TFRC, TAF13, NDUFA1, S100A13, XKR6, PARVG, AARSD1, CREB3L1, PAF1, SMARCAL1, ARMCX1, CASP9, SPOCK1, NBR1, USP42, AVPI1, DUS4L, DNAJB11, BDP1, NUFIP1, ARMCX3, NT5C2, MAP3K11, POLR2M, RBM22, RAB28, BLTP1, PPP4R3A, ATL2, FAM149B1, TBCK, BSDC1, IFNGR1, BTBD8, POM121, G6PC3, GAP43, SDF2, ARMCX6, KMT5C, ATP6AP2, RNF41, INSIG1, MAPK1IP1L, CHRAC1, ZC3H12C, SLC10A3, NXT1, C18orf32, FAF2, LSM1, ZC3H3, HIVEP1, PIK3R4, PRDX5, LCA5, SPRYD4, SENP2, RDH11, PCDHB1, ZNF34, RBFA, RIMOC1, KDM6B, GTF2IRD2, ARMC5, XCL1, TUNAR, TXNDC11, AKAP6, GUF1, SRPRA, FAM135A, RSRP1, YOD1, TINF2, GARIN5A, MED30, RBM18, COX4I1, KPNA2, SPEN, PRPF38B, C6orf62, THAP7, SYT13, GATC, DDX18, NDRG4, GTPBP4, RFX1, ZNF511, EDC3, WDR25, MED21, MRM3, ETV3, SRRM3, USP32, USP14, DCLK1, NR4A1, EOLA2, EIF5A, ZIC3, CASC3, SAFB, KAT8, BTAF1, NPAS4, BAZ2A, ATXN1L, IFT74, MYNN, GJA1, CCDC61, NR4A3, CLK1, SEC22C, CALCOCO2, BANP, UNC79, DCAF5, NSMCE3, DEDD2, SLC4A3, METTL25B, FAM234A, SV2C, ZNF487, MRPL50, SRSF11, PPIG, CAMK2N2, ARMCX2, SF3B4, ZNF140, VASP, TRIM28, YTHDC2, TMEM130, ELFN1, RALGAPB, PAFAH1B2, SMCHD1, SNU13, ZNF540, CMC2, RRP36, HNRNPL, PTPRH, YDJC, FNDC3A, ZNF23, NUP160, KHDC4, AHCYL1, SARAF, CXorf38, ARPC5L, FAM161A, HADH, C2CD3, APEX1, RRP1B, CIMAP1C, ING3, CRY1, WSB1, DCTN3, ELOVL5, C5orf15, ARFIP2, CCDC28B, TRMT61B, PNPLA8, TEX44, WIPF2, SREBF1, UTP18, SYCP2, PPP1R11, AASDH, CES5A, USP9X, SLC30A9, SYAP1, SUGP2, SIVA1, SC5D, MEPCE, PDE11A, FOSL2, ADO, ZNF565, ADAT1, GOLPH3, TMEM179B, ZNF574, KRAS, PPCS, TAF10, NELFA, ZNF248, CDH18, EIF2S3, CES2, TSPYL1, SUPT5H, FASTK, ZNF75A, GART, SF3A1, CYSTM1, PMF1-BGLAP, GABARAP, KCNA4, MYO1C, TMEM230, RB1, ZMYND19, VCP, UQCRB, CWC22, MPC1, IL10RA, GTF2IRD1, RAB3GAP2, RADX, TXN2, UBE2S, AP1G1, CYCS, STK40, LMNA, ZBTB48, PITPNM1, CDC5L, RSRC2, SLC7A6, ODF2, SRA1, NMNAT2, PHF1, IRGQ, ZSWIM7, RNF20, RAB5IF, TBC1D25, APBB3, AP5S1, SNX29, TROAP, NSUN6, RNF26, PHF20, PLCXD1, THRAP3, PTPRN, CNOT9, HMCES, PRR14, NRAS, SND1, NDN, DDX24, PHACTR3, TMF1, ZC3H15, CLBA1, NDUFAF5, HMGCR, ANKRD36, SLC19A2, EGR3, NCR3LG1, RNF114, YME1L1, CCDC138, DNAJB2, NUP153, NAGK, TEX30, POMT2, MTURN, TRIM52, SLC25A3, GTF2E1, NOLC1, CRKL, OCIAD1, DDX50, TOM1, IP6K1, GNPDA2, CFAP126, DNAH6, ZNF584, PYCR1, THBS1, GGN, TSPAN31, CCT2, TRA2B, PCSK1, SLC25A25, NFKBID, MRTFA, SPATA2L, FAM8A1, SERINC1, ZNF891, SUCO, UBALD1, PDE4D, KANTR, PAM, C19orf81, PPP2R5C, CWC25, AURKAIP1, WARS2, LRRC40, ILRUN, ADISSP, FOSB, AFF4, PSMC3, NSDHL, ACTL7B, PPIL4, USP17L10, CRK, TSC22D2, TFCP2, PARK7, PDE4A, PTS, ZNF473, MAN1B1, UBE2V2, DCAF16, ETV6, CDC37, RGS7BP, FAM222A, ZBED8L, OGDH, RASGRP3, RPL18A, TCEAL4, RUBCN, MICU3, TCERG1, ILF3, RAB3A, STXBP5, SLC25A44, CLDN12, RNPS1, APMAP, STX4, IGSF22, NDUFS1, WDR90, RPS6KL1, THAP8, COL1A2, DGUOK, BNIP1, LPP, GPR153, ATP5MK, PYCR2, HOMER1, PARP6, REL, PTGES3, COX18, SYT5, HIC1, RPN1, PABIR1, RPS11, SLC35G6, KIF1A, CHERP, ANKRA2, SF3B5, FAM227A, GPSM3, MXD1, AGPAT1, KLHL24, SAMD4B, HAGH, MFN2, RAB24, NSD3, ISCU, UBE2B, SLC7A8, UBR4, ARPC2, FAM76B, VAPB, MBD3, PPP6C, TRIM66, SYNJ1, FZR1, TLR4, PITPNA, FBRS, UBAP2L, PISD, HOOK2, YIPF3, C14orf119, GUK1, TRMT10C, CREB1, APH1A, CSNK1G2, KCNN1, DNAJC4, RLF, TSPAN5, TOB2, IMPDH2, ZBTB49, XRCC1, SLC38A1, GRIPAP1, RPS21, SEC13, TCTN3, ZNF3, PRDX2, EDEM3, PLK3, BYSL, TBC1D32, ZNF76, R3HDM1, SPATA2, DNAJA1, PRR7, BTG2, PLCG2, NCAPH2, ARPP19, VPS26C, HSPD1, PITHD1, MATCAP1, ZBTB20, AKT1S1, RRM1, DCUN1D3, TCEAL9, C5orf47, CD82, MYT1, RAB1A, ABHD16A, PDE10A, DDX10, SERP1, ISCA1, CEP78, YY1, WDR89, H4C1, MRPL12, AP1M1, SQSTM1, SDR39U1, FAM174A, CCDC184, TCEAL3, CSDE1, REX1BD, DNAJA3, CELSR3, RPRM, KCNK1, KCNQ3, XRN2, LDAF1, ZKSCAN1, SOS1, PIK3C2A, NUBPL, TRIO, FBXO28, RPL27A, ATP6V1A, GABRG1, POP7, TRAPPC2B, DNAJC7, NPC1, CREM, LEMD2, H2BC21, IFRD1, ZC3H10, PIK3R2, TRAPPC9, SLC2A3, ENTPD6, SIK2, VPS11, GALNT11, ADAR, ARG2, MGST2, SLC6A17, TAOK2, EIF1, SPRED2, RERE, RNF4, ELP1, HDLBP, USF1, MCTS2, NHS, OXSR1, RBM7, FBXO42, SLC35B1, ZNF596, TIMM44, LONRF1, ZDHHC5, MRPS21, LACC1, RAB11FIP3, STARD3NL, APRT, ZNF19, MRPL55, MLXIP, DGKI, DHX30, TSEN34, COX8A, ELOVL6, CKS2, PTDSS2, THOP1, FGL1, DUSP12, WDR26, ARL5B, ZNF250, RAB35, GHITM, ARL13B, DELE1, PRCP, GTF2H1, EHD4, CDC27, RHOQ, ARMCX4, MRPS14, AP2B1, U2AF1L4, CFAP119, HNRNPH2, CYP51A1, ARF1, RO60, GOT1, IER2, HNRNPA3, THAP9, DUSP3, CLCC1, IQSEC3, FYRD1, YWHAG, TTLL11, NSMF, ATG101, ARHGEF7, CSE1L, DCTN1, TM2D3, GPR137C, RAB6B, GABARAPL1, CAPNS1, SIRT2, EXOC8, CUTA, TPM3, IFT43, PPP2R1B, FAM131C, MCAT, ZNF830, CLCN3, MAPRE2, NARF, RANBP2, SLC10A7, CLASP2, PDAP1, ZNF77, GOLGA5, ENDOV, SS18L2, FAM167A, R3HDM2, SUMO1, ATP5F1B, XRCC2, PBXIP1, ATAD3A, SLC35A2, PAIP2, NEK1, RNMT, GMPR2, ATF3, ERMARD, HERPUD1, GJA10, G3BP2, SLC45A1, B3GALNT2, STRAP, CHAC1, LIAS, MMAB, PRKCSH, PDE7A, ERGIC2, ACAD9, TP53BP1, TEF, TUBGCP6, ETF1, DCTN6, ACD, FAM219A, RPS2, VPS18, CD2BP2, RASGRF1, GOLGA1, TACR2, MYL6, ANAPC16, YPEL5, TRAF4, PACRGL, CCDC47, SLC39A9, RBM14, ALG2, MAST1, PPM1A, MAPDA, DDX56, AXDND1, KRTAP2-4, NGLY1, CSNK1A1, GTF2B, CLSTN3, TSPYL2, EPC2, PEX11G, CACNB2, PWP1, ZNF394, RPLP2, RNF138, CZIB, TBC1D23, DDX39B, EIF4E3, HSPBP1, NSUN4, VAMP3, NFX1, KLHL7, METTL14, GMPPB, CCL27, CDS1, RAI1, NCALD, RPL24, UNCX, SFXN3, DGCR6, B3GAT3, ZBTB5, ZNF524, MMP23B, DOP1A, MAPK8IP3, NTMT1, NDUFAF3, EMSY, MNT, LEMD3, CNPY3, IDI1, TXNL4A, BRAF, UBE2V1, DENND4B, ZNF791, ZNF543, KAT5, ERF, ZNF655, TZMP1, NKRF, NUMA1, YTHDF3, MRPL49, SEC31A, POMP, NASP, CRYAA, TMEM256, SLC8A1, RPS13, TBXT, FUBP1, KAZN, LIN7C, COQ5, PCSK7, CDADC1, PCNX4, TRMO, RNF225, RASSF1, PRKAG1, GNB4, MORF4L1

Column: NIHMS1656365-supplement-1656365_SuppData11-12.xlsx-11-1G_15min_decreasing_H3K27ac-Unnamed_14; NIHMS1656365-supplement-1656365_SuppData11-12.xlsx-11-1G_15min_decreasing_H3K27ac-Unnamed_15
Caption: H3K27ac enrichment at each of the post-stimulation time points (Fig. 4 a and e; **Supplementary Data 11**)
Genes (159): IL1RAPL1, PLCL1, TOM1L1, FUT8, SYN3, ARSG, ZFHX3, CLINT1, CLCF1, ATP10B, GRIK3, DMAC1, ZNF423, HAPLN1, ZNF326, MMRN1, ACTL8, RTP4, DMRTA2, ERAP1, DKK2, AASDH, DIRAS3, SMAD2, CENPP, FAR2, ZKSCAN2, CDK14, METTL24, LRPPRC, IPCEF1, ATF7, MEIS2, LCORL, MCHR1, NRP2, HEXB, NKAIN3, OGDH, MTUS2, TLE1, ALCAM, AADAT, DRD3, RAB3C, XPNPEP1, IRX2, ZMYND12, NOVA1, MS4A10, GAP43, ANKRD7, MSANTD1, LPAR3, MTBP, PSAT1, DUSP26, DLG2, KBTBD2, DCTD, HMGB2, CAPN6, PPP1R12A, INTS9, RASGEF1B, LHFPL6, UPF1, SIL1, BTBD3, VSTM2A, ZNF462, FGFR2, ATG5, TFDP2, TSHZ2, ELMO1, NBAS, TXNIP, ADCY2, CLEC2D, DEFA5, SSBP2, DLGAP1, SLITRK1, C3orf49, TOX2, PRSS55, FER1L6, IGFBP7, COX11, RBFOX1, DOCK9, CAVIN1, FRMD3, GALNT14, RALYL, COX7A2L, FYN, NECAB1, ZNF441, CACNA2D1, TEX29, AFF3, GHRH, POU6F2, INSIG2, LRMDA, SSX2IP, ROBO1, MME, MPPED2, SFSWAP, TLK1, PPM1L, HS3ST4, RBBP6, FZD1, CCDC60, IYD, P2RY1, GABRG1, ZMAT4, NEGR1, DIO3, GLIS3, SLA, NOS1, ZBED1, MCF2, RNLS, TMX3, KPNB1, SYNPR, ALDH1B1, KCTD14, BUB3, ARL14EP, GALNT17, C11orf87, CFAP144, SPAG11B, CCND3, YWHAQ, URB2, TCIM, ST8SIA3, GLRA2, FBXO33, TPD52L1, ADCY8, FLRT2, DSG1, TMEFF2, PRELID2, KIAA1328, LONP2, DPYSL3, CSF2, SEL1L2
